Source: Rummagene, which extracts columns of genes from supplementary tables. Genes are given as human symbols even where the study used another organism, and not in the table's order.

Genes (11): CD19 CD38 CD4 CD47 CD69 CD8A LAMP1 NCAM1 PTPRC SDC1 TNFRSF17
Column: 41467_2024_46310_MOESM1_ESM.pdf-5-Marker

Paper: PMC10917784
